Paper: PMC12373281
Source: Rummagene, which extracts columns of genes from supplementary tables. Genes are given as human symbols even where the study used another organism, and not in the table's order.

Column: ppat.1013413.s005.docx-0-Transcript
Genes (26): PLAU, SERPING1, SERPINE2, TFPI, P2RY12, F13A1, P2RX1, GP1BA, GP6, CD40, PLAUR, F2RL3, CD40LG, F2R, F3, TBXA2R, P2RY1, SELPLG, SELP, PROC, SERPINC1, GP9, ITGA2B, VWF, GP5, SERPINE1

Column: ppat.1013413.s006.docx-1-Non-Infected_expressed; ppat.1013413.s007.docx-1-Non-Infected_expressed; ppat.1013413.s008.docx-1-Non-Infected_expressed; ppat.1013413.s009.docx-1-Non-Infected_expressed; ppat.1013413.s010.docx-0-Unnamed_0; and 1 more
Genes (13): TLR4, TLR1, TLR3, TLR5, DHX58, TLR10, TLR8, TLR9, TLR7, IFIH1, TLR2, TLR6, RIGI

Column: ppat.1013413.s012.docx-1-TLR1; ppat.1013413.s013.docx-1-TLR1
Genes (12): TLR5, TLR8, RIGI, IFIH1, TLR9, TLR6, DHX58, TLR10, TLR2, TLR7, TLR3, TLR4

Column: ppat.1013413.s014.docx-0-Unnamed_0; ppat.1013413.s015.docx-0-Unnamed_0
Genes (12): IFIH1, TLR4, TLR6, TLR8, DHX58, TLR5, TLR1, TLR3, TLR7, TLR9, TLR2, RIGI

Column: ppat.1013413.s020.docx-0-Unnamed_0; ppat.1013413.s021.docx-0-Unnamed_0
Genes (20): SERPINE2, SELP, PROC, SERPINC1, F3, SERPING1, GP1BB, TFPI, GP6, GP9, F13A1, VWF, SELPLG, PLAUR, GP5, SERPINE1, ITGA2B, PLAT, GP1BA, PLAU
